Paper: PMC11133637
Source: Rummagene, which extracts columns of genes from supplementary tables. Genes are given as human symbols even where the study used another organism, and not in the table's order.

Column: Table_1.xlsx-top_1000-CFTR
Genes (523): AASS, ABCA8, ABCB11, ACADS, ACKR3, ACOT12, ACSL4, ACSM1, ACSM3, ACSM5, ADAMTS1, ADH1A, ADH1C, ADH4, ADIRF, ADRA1A, AEBP1, AFP, AGR2, AGXT2, AKR1B10, AKR1D1, AKR7A3, ALB, ALDH1L1, ALDH8A1, ALPK2, ALPL, ANGPTL4, ANGPTL8, ANK3, ANO1, ANXA10, ANXA13, AOX1, APOA4, APOA5, APOC4, APOF, AQP1, AQP9, ASPDH, ASPG, ASPM, ASPN, ATF5, AVPR1A, BBOX1, BCHE, BCO2, BGN, BHMT, BICC1, C11orf96, C1QA, C1QTNF1, C4A, C5orf58, C7, C9, CA5A, CBS, CCDC80, CCL14, CCL19, CCL2, CCL20, CCL21, CCL3, CCL4, CCL5, CCN1, CCN2, CCNB1, CCND1, CD163, CD52, CD5L, CDHR2, CDKN3, CENPF, CETP, CFB, CFHR3, CFHR4, CFHR5, CFP, CHI3L1, CHST4, CLDN10, CLDN2, CLDN4, CLEC1B, CLEC3B, CLEC4G, CLEC4M, CLRN3, CLTRN, CNDP1, CNTNAP4, COL14A1, COL1A1, COL1A2, COL2A1, COL6A2, COLEC10, COLEC11, COX7B2, COXFA4L3, CPED1, CPLX2, CPN1, CPS1, CRHBP, CRIP1, CRISPLD2, CRP, CRYAA, CSAG1, CSRNP1, CST1, CSTA, CTAG2, CTH, CXCL10, CXCL12, CXCL14, CXCL2, CXCL6, CXCL8, CXCL9, CXCR4, CYBA, CYP17A1, CYP1A1, CYP1A2, CYP2A6, CYP2A7, CYP2B6, CYP2C18, CYP2C19, CYP2C8, CYP2C9, CYP2D6, CYP2D7, CYP2E1, CYP39A1, CYP3A4, CYP3A43, CYP3A7, CYP3A7-CYP3A51P, CYP4A11, CYP4A22, CYP4F2, CYP7A1, CYP8B1, DAO, DCAF4L2, DCDC2, DCN, DDX3Y, DEFB1, DHODH, DHRS2, DIO2, DKK1, DMKN, DNAJC12, DNASE1L3, DPT, DTNA, DUOX2, ECM1, EEF1A2, EFEMP1, EGR1, EIF1AY, EMP1, ENO3, EPCAM, ESR1, ETNK2, ETNPPL, F12, F3, F9, FABP4, FADS2, FAM3B, FBLN5, FCGR2B, FCN2, FCN3, FETUB, FGF21, FGFR2, FHL2, FNDC5, FOS, FOSB, FST, FTCD, FXYD1, FXYD2, G0S2, GABRE, GADD45B, GADD45G, GBA3, GBP7, GCGR, GDF2, GEM, GGT1, GGT5, GHR, GLS2, GLYAT, GLYATL1, GNAO1, GNMT, GOLM1, GPAT3, GPC3, GPD1, GPLD1, GPR88, GPT, GPT2, GPX2, GREM2, GSTA2, GSTM1, GSTP1, GSTT1, GSTZ1, GYS2, H1-5, H2AC12, H2AC13, H2AC16, H2AC7, H2BC11, H2BC13, H2BC17, H2BC3, H3C2, H3C3, H4C1, HAL, HAMP, HAO2, HBA2, HBB, HEPACAM, HGF, HGFAC, HHIP, HJV, HKDC1, HLA-A, HLA-B, HLA-C, HLA-DQA1, HLA-DQB1, HLA-DRA, HLA-DRB1, HLA-DRB5, HLA-F, HPD, HPGD, HPR, HSD11B1, HSD17B13, ID1, IFI6, IFITM1, IGF1, IGF2, IGF2BP1, IGFALS, IGFBP1, IGFBP2, IGLL5, IL1RN, IL7R, IMMP1L, INHBE, INMT, INS-IGF2, ISG15, ITGBL1, JCHAIN, JUNB, KCND3, KCNN2, KDM5D, KDM8, KMO, KRT19, KRT23, KRT7, LCAT, LCN2, LDHD, LEAP2, LECT2, LGALS3, LGALS4, LIFR, LIME1, LOC102723407, LOC102724971, LOXL4, LPA, LUM, LY6E, LYVE1, MAGEA1, MAGEA12, MAGEA3, MAGEA6, MAGEC2, MARCO, MASP2, MBL2, MDK, MEP1A, MFAP3L, MFAP4, MFSD2A, MGP, MLIP, MME, MMP2, MMP7, MOGAT2, MT1A, MT1E, MT1F, MT1G, MT1H, MT1M, MT1X, MT2A, MUC13, MUC5B, MYC, MYO18B, MYOM1, MZB1, NAT2, NDUFS7, NNMT, NOCT, NQO1, NR1I3, NR4A1, NRG1, NUSAP1, OAT, ODAM, OGDHL, OIT3, OLFM2, OLFML3, PAGE2, PAGE4, PAGE5, PCK1, PCOLCE, PCOLCE2, PDGFRA, PDZK1IP1, PEG10, PEMT, PGC, PGLYRP2, PHGDH, PHLDA1, PHYHD1, PIGR, PIGY, PLA2G2A, PLAC8, PLEK2, PLGLB2, POSTN, PPARGC1A, PPP1R1A, PPP1R3C, PPP1R3G, PPP4R3C, PRAME, PRC1, PRG4, PRODH, PRODH2, PROZ, PRSS3, PSAT1, PTGDS, PTH2R, PTTG1, PZP, QSOX1, RASD1, RBP1, RDH16, RDH5, REEP6, REG1A, REG3A, RELN, RETREG1, RGS2, RHBG, RND1, RND3, ROBO1, RPS29, RPS4Y1, RRM2, RTP3, S100A6, S100A8, S100A9, S100P, SAA1, SAA2, SAA2-SAA4, SAA4, SDS, SERPINA11, SERPINA12, SERPINE1, SFRP5, SHBG, SIGIRR, SIK1, SLC10A1, SLC13A5, SLC17A2, SLC1A2, SLC22A1, SLC22A10, SLC22A7, SLC25A47, SLC28A1, SLC2A9, SLC39A5, SLC3A1, SLC46A3, SLC51A, SLC6A12, SLC6A2, SLCO1B3, SLPI, SMIM24, SOCS2, SOCS3, SPARCL1, SPINK1, SPINT2, SPP1, SPP2, SQLE, SRD5A2, SSX1, STAB2, STEAP3, STEAP4, SULT1C2, SULT1E1, SYT7, TAGLN, TAT, TBX15, TDO2, TERT, TFF1, TFF2, THBS1, THBS2, THRSP, TIMD4, TIMP1, TINAG, TKFC, TM4SF20, TMEM45A, TMEM45B, TNFSF14, TOP2A, TRAPPC5, TRIM55, TRPM8, TSPAN13, TSPAN8, TTC36, TYROBP, UGT1A4, UGT1A9, UGT2B11, UGT2B15, UGT2B17, UGT3A1, UPF3B, UPP2, UROC1, UTY, VCAN, VIL1, VIPR1, VNN1, VSIG4, WDR72, WFDC2, XAGE5, XDH, XPNPEP2, ZFP36, ZNF331

Column: Table_3.xlsx-Three_classification_LightGBM-top50_gene_for_three_classfication_LightGBM_model
Genes (33): ABCA8, ACKR3, ANGPTL4, APOA4, ASPDH, CETP, CFP, CHI3L1, CLEC3B, CPED1, CYP2B6, CYP8B1, EGR1, H3C2, HGF, HLA-DRB5, IGFALS, KDM5D, MASP2, MDK, PCOLCE2, PLA2G2A, PLEK2, PPP1R3C, RETREG1, RPS4Y1, SLC22A10, SLC25A47, SQLE, SYT7, TDO2, VIPR1, ZNF331

Column: Table_3.xlsx-Three_classification_RF_model-top50_gene_for_three_classfication_random_forest_model
Genes (39): ACADS, AKR7A3, AOX1, ASPDH, C1QA, CCNB1, CENPF, CFHR3, CFP, CLEC3B, CLEC4G, COLEC11, CYBA, CYP1A2, CYP39A1, ECM1, F12, FCN2, FCN3, GDF2, GLYAT, HAO2, HGFAC, IGFALS, JUNB, LCAT, LDHD, LIME1, MASP2, NDUFS7, PEMT, PTTG1, REEP6, SIGIRR, TOP2A, TRAPPC5, TTC36, TYROBP, ZFP36

Column: Table_3.xlsx-four_classification_RF_model-top50_gene_for_four_classfication_random_forest_model
Genes (39): ASPDH, ASPM, C1QA, C1QTNF1, CCNB1, CDKN3, CENPF, CFHR3, CFP, CLEC4G, CRHBP, CYBA, CYP1A2, FCN3, GADD45B, H3C2, HAO2, HBA2, IGFALS, INS-IGF2, JUNB, LDHD, LEAP2, LIME1, MARCO, MASP2, MFSD2A, MT1E, MT1X, NDUFS7, PRC1, REEP6, RRM2, TDO2, TOP2A, TRAPPC5, TTC36, VIPR1, VSIG4

Column: Table_3.xlsx-six_classification_LightGBM-top50_gene_for_six_classfication_LightGBM_model
Genes (35): ACSL4, ALB, ANXA10, APOA4, AVPR1A, C1QA, C1QTNF1, CCL14, CCL3, CCNB1, CFB, CLEC3B, CYP3A4, EGR1, F12, GDF2, H1-5, HBA2, HLA-DRB1, HSD11B1, INHBE, ISG15, JUNB, MOGAT2, MUC13, PHYHD1, PRC1, RRM2, SERPINA11, SFRP5, SLC46A3, SLC6A2, SMIM24, SQLE, VSIG4

Column: Table_3.xlsx-six_classification_RF_model-top50_gene_for_six_classfication_random_forest_model
Genes (42): ACSL4, AKR1B10, ASPDH, ASPM, C1QTNF1, CCL14, CCNB1, CETP, CFB, CFP, CLEC3B, CLEC4G, CRYAA, CSRNP1, CYBA, CYP39A1, DCDC2, F12, FCGR2B, FCN3, GLYATL1, H3C2, HSD17B13, INS-IGF2, JUNB, KMO, MARCO, MASP2, MBL2, MOGAT2, NAT2, NUSAP1, OIT3, PTTG1, REEP6, RND3, SERPINA11, SLC25A47, TMEM45A, TOP2A, TRAPPC5, TTC36
